Gene lists read by software from the paper's tables and supplementary files (Rummagene). Names were converted to human gene symbols, whatever the organism studied; row order is not kept.

Genes (52): DNASE1L2, SHISA9, ISL2, DSC1, AADAC, AQP5, ELMOD1, LCE2B, FREM2, KRT10, LGALS7, BARX1, NOS1, MT4, SPINK9, PRELP, LCE2A, ASPRV1, LCE1F, LCE3C, KRT1, LCE1A, COMP, SERPINA12, FLG2, KRT2, KRT76, NPR3, MAPT, BOC, C9orf152, DNER, PSORS1C2, LCE2C, TNNT3, SFRP1, AADACL2, KRT27, HRNR, LORICRIN, KPLCE, STAC2, CHP2, LCE2D, NKPD1, LCE1C, LCE1B, CCER2, SERPINB12, KPRP, CDON, LCE6A
Column: JRE-56-679-s005.xlsx-Down-regulated-Ensembl_ID
Caption: 1. The full list of differentially expressed mRNAs and lncRNAs is shown in Tables **S2**  Table S2  Click here for additional data file

Genes (51): PSORS1C2, SHISA9, LGALS7, PRELP, CHP2, SERPINB12, AADACL2, LCE6A, HRNR, COMP, KPRP, SPINK9, STAC2, NKPD1, LCE1B, KRT2, LCE1A, BARX1, FREM2, SFRP1, MT4, LCE2D, C9orf152, ASPRV1, KPLCE, LCE1C, SERPINA12, AQP5, LCE1F, ISL2, KRT76, LCE2C, LCE3C, DNER, KRT1, ELMOD1, NOS1, NPR3, CCER2, LCE2A, TNNT3, LCE2B, KRT10, AADAC, KRT27, FLG2, DNASE1L2, CDON, DSC1, MAPT, BOC
Column: JRE-56-679-s005.xlsx-Down-regulated-Gene_symbol
Caption: 1. The full list of differentially expressed mRNAs and lncRNAs is shown in Tables **S2**  Table S2  Click here for additional data file

Paper: PMC8359208
